Paper: PMC13604460
Source: Rummagene, which extracts columns of genes from supplementary tables. Genes are given as human symbols even where the study used another organism, and not in the table's order.

Column: v1.xml-Table_2-Enzyme
Genes (5): FPGT, FCSK, FUCA1, PMM2, GMDS

Column: v1.xml-Table_3-FUT
Genes (8): POFUT1, FUT9, FUT1, FUT6, FUT8, FUT7, FUT3, FUT2
